Source: Rummagene, which extracts columns of genes from supplementary tables. Genes are given as human symbols even where the study used another organism, and not in the table's order.

Genes (14): ANPEP, CD4, CD9, CD14, MME, CD6, CR2, CD7, CD8A, CD2, ITGB2, CD5, FUT4, CD19
Column: Table1.docx-0-Name
Caption: Click here for additional data file

Paper: PMC9523509
